Gene lists read by software from the paper's tables and supplementary files (Rummagene). Names were converted to human gene symbols, whatever the organism studied; row order is not kept.

Genes (7): C12orf57 C2 C3 C6 C7 C9 SUPT20H
Column: Data_Sheet_1.docx-0-Site
Caption: Supplementary Table **S1**  Click here for additional data file

Paper: PMC6142882
